Paper: PMC7754692
Gene lists read by software from the paper's tables and supplementary files (Rummagene). Names were converted to human gene symbols, whatever the organism studied; row order is not kept.

Column: medscimonit-26-e928788.nxml--Gene_ID
Caption: hub genes included JUN, ESR1, CD44, SMARCA4, MMP2, BMP4, GSK3B, WDR5, PTK2, and PTGS2 (**Table 5**)  The top 10 genes by degree of association between one node and other nodesJUNESR1CD44SMARCA4MMP2BMP4GSK3BWDR5PTK2PTGS2
Genes (10): SMARCA4, CD44, PTGS2, JUN, PTK2, WDR5, MMP2, ESR1, GSK3B, BMP4
